Paper: PMC5302847
Gene lists read by software from the paper's tables and supplementary files (Rummagene). Names were converted to human gene symbols, whatever the organism studied; row order is not kept.

Column: NIHMS834200-supplement-supp_tables.xlsx-STable5-Unnamed_3
Caption: details of the discovery and validation steps are in Methods (Extended Data Figs 1-3, **Supplementary Tables 1-11**)
Genes (652): CCND3, ATP6V0D1, SLC24A1, WDR90, DISP1, CEP120, TSGA10IP, PRKCZ, LAMB2, HDAC9, STAT2, ZNF19, ZNF142, DOCK3, SYTL2, PDE11A, MRPL43, SPCS1, ZNF782, ETV6, HFE, LIN28B, ZNF652, TIAM2, B3GNT8, PLEC, SOCS5, ADGRV1, HLA-C, TTLL5, UTS2, MYO9A, IHH, TSEN15, LTBP3, MAPK13, AGRP, MYO9B, BMAL1, CDK5RAP1, H1-2, PARP10, XPC, ASTN1, NCAPG, ESR1, INPP5E, DIPK1A, NUP205, GMDS, ADAMTS6, ACBD4, CCDC8, RAB24, FEZ2, N4BP2, GHR, TMEM150B, NUCLEOLIN, DENND2A, SNAP47, MROH8, CNNM2, COL9A2, CAMKMT, ROR2, LATS2, SLC38A9, PSG1, PAPPA, FANCI, CPN1, TSC2, GH1, STRA6, OR5V1, DYNLRB1, ATF6B, PEF1, AP4E1, PBX2, ZBTB24, PTH1R, CDC20B, NEK4, SEC16A, CCDC91, PI4KB, KDM4D, C1orf105, PLEKHA1, ZRANB3, CTDSP2, ZNF878, SLC35E3, L3MBTL3, CNBD2, TEAD1, MUC22, CPLANE1, SH3GL3, UBE2Z, ZNF500, FNDC3B, BICRA, GMPR2, PROCR, ELP1, CAPZB, SERPINF1, MFAP2, SLC8A3, STARD13, H1-6, SCN4A, HLA-DRA, ANAPC4, CCDC78, LAMC1, CAMLG, PDE5A, TET2, CEP63, PPP2R3A, RHOD, ECE2, ZNF143, SFRP4, CEP250, C14orf39, ADAMTSL3, CCDC66, PIGQ, COPG1, SUGP1, PTCH1, DPP9, KCNQ1, LTBP1, PABPC4L, ADAMTS5, PER3, H1-3, NSD1, MPHOSPH6, PHF20, IGF1R, FADS2, PKM, OR14J1, IPPK, USP44, MLX, CAMK2N2, COL11A1, TRMT44, TAF11, MAP3K3, AMOTL1, EIF2AK3, NBEAL2, SLIT3, ITIH3, MRPL23, ELL, H2AC7, SLC22A4, DNMT3A, LRRC43, P4HA2, PLEKHG4, C20orf173, KLHL29, FADS1, CTU2, MEGF8, GHSR, KANSL1, CREB3L2, UHRF1, CDK2AP1, STC2, PAPPA2, MEI1, MLST8, HDHD5, DDX27, SEH1L, CEP192, LRRC36, PACSIN1, RFLNA, ST7L, DDX39B, PREX1, ANKS3, NCOA7, CYP19A1, SERPINH1, GALR1, ATRX, DLST, SLC35G2, MYBPC3, TNFSF10, GLI2, TRIM4, INSR, TSPAN31, PITPNM2, CHRNB1, SLC17A4, RSRC1, DYM, APPL2, CRISPLD2, NCR3, PKD1L3, TAOK2, SMARCD2, GIP, PPP1R3E, FIBIN, GRK6, WDR5, MIER1, SLC44A2, MAP3K1, PRKCA, CNOT4, PADI2, CYTH1, ZNF839, CAPN6, WWP2, PIEZO1, VARS1, ATAD5, FANCE, ILRUN, TRPC4AP, FBN2, TACC3, PPIL6, IGF2BP3, SBNO1, NUCB2, RORA, BLTP3A, MMP14, MEIOC, DUSP1, CDK6, ADAMTS3, ADAP2, DNM3, MCL1, RAB40C, EFEMP1, ZNF568, GNA12, PRRC2A, CDC14B, CFAP65, TNXB, PSMC3IP, IL3, MTMR11, SHBG, GFPT2, CRIM1, ACD, CAPZA1, NMB, OS9, PARK7, ALDOA, DDR1, ZNFX1, MAPT, ATF7IP, SMOX, SNRPC, RMI1, HMGXB4, IL11, LTA, DOT1L, NHEJ1, ZSCAN2, GIT1, NCOR2, PRIM1, CCNL1, LRP5, NUP153, RPN2, ARMC5, GRAMD2A, F12, KNTC1, ABCB6, TET1, KIZ, KIF17, MTCH2, GTF2H4, CCDC152, LOXL2, IL11RA, ZFAT, ILF3, CWH43, KPNB1, GRM1, SCMH1, NECAB3, YEATS2, PHF21A, MFSD2B, ATP13A2, QSOX2, NPAS4, UBN1, DLG5, TULP4, PPL, ITPR3, AXIN2, ACSS2, VPS13C, RYBP, BAG6, BBS1, ITCH, STIMATE, TRIP11, TRPS1, R3HCC1, PNPO, PSORS1C1, ID4, POLR2A, PEX16, CENPO, NDUFAF1, COL10A1, MMP24OS, CABLES2, ASTN2, MARCHF3, SMC1B, ETV7, SRPX, SLC17A3, OMG, GRB10, FER, LIN28A, LEMD2, ADCY3, KCNH2, ADAMTS2, ZNF831, ZNF526, ERLIN1, GNL3, EVI5, UQCC1, SDC1, ATP7A, NCOA6, SPEM2, DRAM1, SLC25A43, MFGE8, SLC6A4, IP6K3, TUBB3, KANK2, CRIP3, SLFNL1, TLE3, SERPINA1, SUCLG2, CSE1L, RILPL2, UGGT1, PTPN9, MLN, H6PD, ATXN3, MAP3K11, PLCD1, PDE7B, EXD1, METTL13, LMO1, SRBD1, FRYL, SUSD5, CCHCR1, NPM1, PIP4K2B, PDIK1L, VTA1, TCP11, SPG7, PLAG1, JAZF1, RHOT2, SIRAL2, SUFU, SLC12A4, ZBED4, BSDC1, THUMPD1, ACAN, NPC1, RPS6KA1, AKR1C2, ZNF789, GAB1, WHR1, PLXND1, KMT5A, DPEP1, KCNJ15, IGF1, FUBP3, ROCK2, ARHGEF25, CLPS, ST3GAL6, GDF5, CYTL1, MUCL3, ANO7, COL7A1, RMDN2, SETD2, CYP11A1, RETREG2, PCDHB16, TASOR, DNMT1, RBPMS, TSPAN3, NQO1, AMZ1, TRPM7, MAP4K5, PARPBP, GNAS, GSDMC, UQCC6, COQ10A, RAD51B, WWC2, FOXO3, STAT3, CENPT, BTN1A1, DIP2B, ZBTB4, DLC1, CATSPER4, MYPN, CRLF3, HHIP, TBX15, C17orf67, SATB2, ZBTB38, BOD1L1, DAB2, PCCB, BCL7A, PXMP4, CPNE3, ITIH4, CFB, HMGA1, PHKB, ABCB9, DEF6, EFR3B, WBP1L, ATP1B2, GORASP2, SKIC2, TNRC6A, PROX2, FRZB, PDE8A, HMGA2, DIABLO, CLIP1, DMAC2, USP36, ZAR1, ANO1, FBP1, FBXW8, BBS7, ZXDB, GLT8D2, SLCO1C1, ZNF462, LTBP2, TBX2, PPA2, KCNJ12, LOXL1, GIGYF2, R3HCC1L, SLC66A3, BRPF3, SPTY2D1, SMPD2, SMG7, SUPT3H, SBNO2, PCSK5, PIGC, TSPAN6, ZBTB20, ANAPC5, ECEL1, MTF1, ACHE, PIK3R1, DKK3, SFXN2, SLC25A37, CHCHD3, BMP6, NOSTRIN, DOP1A, NOTCH4, VGLL4, FGFR4, SLC3A1, C3orf18, FAAH2, INPP5B, PBLD, TBKBP1, COL15A1, RTL3, BAG3, KIAA1586, EEF1AKMT3, SLC22A5, DROSHA, RIBC2, STK36, ADAM17, HLA-B, MYH7B, TTC28, SLC17A1, THADA, NUDT6, FEN1, ARID5B, NFATC4, ARMS2, RREB1, ZNF638, GCKR, CPNE1, NTAN1, HDLBP, MADD, SLBP, PKN2, SF3B4, PTPN13, TBX4, EPS15, DAB2IP, PCSK1, CNKSR1, PCGF5, ADAMTS10, ORAI3, SNAI1, LTB4R2, CDK10, DIS3L2, FLI1, TULP1, CHPT1, EDEM2, CCDC50, KCNH6, POU5F1, AK9, CABLES1, RAPSN, ANKRD52, OR2J3, STAB1, TOP2A, BCKDHB, SSC5D, ECM2, SETD9, C2, BMP3, DCBLD2, PSMD2, ADAMTS17, SSR1, COG4, REST, KCNJ13, GASK1A, DCAF7, SLC39A8, FAM184B, TMEM131L, TP53I13, SOCS2, DCAF16, TMBIM4, PSME4, STN1, ERG, SART1, ZNF341, PRRT1, CD248, PML, MSH5, PIP4K2A, NRXN3, AIF1, AKAP13, PKD1, ADGRG6, HAPLN3, NAT14, AP5B1, CHSY1, CALCOCO2, NIPBL, PLA2G6, ZBTB7B, RIC8B, LCORL

Column: NIHMS834200-supplement-supp_tables.xlsx-STable6-Unnamed_3
Caption: details of the discovery and validation steps are in Methods (Extended Data Figs 1-3, **Supplementary Tables 1-11**)
Genes (644): ZNF500, PLEC, NUP153, EFR3B, TAF2, OR5V1, PRIM1, GCKR, TRIM4, UQCC6, CNOT4, WDR90, ACHE, PLA2G6, NR1H3, PML, CDK10, ZBTB38, PEF1, OMG, BCKDHB, ARID5B, CABLES2, KLHL24, R3HCC1L, CDK6, TEAD1, ZBTB7B, ATF6B, ATP13A2, H1-2, GRB10, PARP10, INPP5B, UBN1, SNRPC, SUGP1, DMAC2, POU5F1, GAB1, ADAMTS3, PIK3R1, SNAI1, ZXDB, WBP1L, DOK7, HLA-DRA, RYBP, PHKB, DYM, CD248, RHOD, MUC22, NCR3, CNBD2, WDR83, TSPAN31, SPTY2D1, CPN1, LTB4R2, FBP1, DIP2B, ATRX, LOXL2, TAOK2, CEP250, GMDS, EDEM2, TRPC4AP, UHRF1, PKD1, SKIC2, C2, MYBPC3, PITPNM2, SCMH1, ILF3, ACD, ANKS3, KCNJ13, BCL7A, NSD1, ITIH3, GDF5, SMARCD2, GNL3, SLIT3, ACBD4, CYP19A1, CDC20B, DNMT3A, DEF6, SLC35E3, COL15A1, HAPLN3, NMB, LMO1, USP35, PRKCA, CCNL1, ZBTB4, CRIM1, CABLES1, CAMLG, CAMKMT, HLA-B, GHR, GLT8D2, ZNF19, LATS2, ITCH, FAAH2, CEP63, SMPD2, DPEP1, STK36, MFGE8, BSDC1, ECM2, RTL3, TSPAN3, MYO9A, RFLNA, KCNH2, MAP3K1, STAB1, PKN2, EIF2AK3, SLC44A2, PCGF5, TRPM7, CENPT, RHOT2, ALDOA, TRPS1, KLHL29, ANKRD52, SLFNL1, PPP4R3B, TIAM2, TET2, ACAN, TSPAN6, ZFAT, CCDC152, CENPO, CPNE3, NBEAL2, THUMPD1, RPN2, USP36, NHEJ1, ACSS2, STRA6, TFEB, RAPSN, KANK2, USP14, FUBP3, FEZ2, PAPPA2, LIN28A, MTF1, EEF1AKMT3, TTC3, RIBC2, TBX15, FBXW8, COL10A1, MEI1, ADGRV1, ANO7, ZNF433, PPA2, ITIH4, HDHD5, IGF2BP3, ZNF831, CDK5RAP1, SFXN2, C17orf67, LIN28B, ELP1, N4BP2, CFB, PRRT1, LAMB2, VTA1, PBLD, CDK2AP1, KDM4D, PRRC2A, KCNJ15, SSC5D, ILRUN, BMP3, CNKSR1, ATP1B2, AP5B1, NIPBL, GLI2, SLC17A1, SBNO1, BAG6, CHPT1, ETV6, FBN2, COL9A2, PIP4K2A, AP4E1, SUCLG2, NUDT6, SLC39A8, B3GNT8, BBS7, IGF1, RPS6KA1, OS9, SLC22A4, FEN1, GRK6, ST3GAL6, BRPF3, C1orf105, AIF1, SMC1B, AXIN2, DKK3, SEC16A, SLC12A9, IGF1R, RREB1, UQCC2, MAD1L1, GSDMC, MAPT, NRXN3, ZNF101, PADI2, SPG7, CTDSP2, LOXL1, ITPR3, PKD1L3, GASK1A, GNAS, FADS1, P4HA2, ZBTB20, ATP6V0D1, LTBP3, ADAM17, LAMC1, CCDC66, AK9, PABPC4L, KANSL1, TMBIM4, NCAPG, MTCH2, SBK3, DIPK1A, CCDC50, C20orf173, DCBLD2, NECAB3, ADAMTSL3, AAGAB, FGFR4, COG4, ROCK2, COQ10A, KCNJ12, FRZB, GIGYF2, PKM, ID4, PLCD1, EVI5, UTS2, MYO9B, MRPL43, FAM184B, SFRP4, GTF2H4, N4BP2L2, FLI1, KCNH6, SLC35G2, NAT14, DNMT1, ERLIN1, MADD, MLST8, MPHOSPH6, NCOA6, ADGRG6, HMGA2, SUFU, DOT1L, CCND3, STARD13, SOCS2, RAB40C, XPC, NDUFAF1, PTPN9, ZNF878, RPL18, PDE5A, MROH8, BTN1A1, ZNF652, TRIP11, CHCHD3, PCSK1, H6PD, MAPK13, BMP6, SATB2, DCAF16, EPS15, MRPL23, ADCY3, ASTN2, LTBP1, ANAPC4, AKAP13, SERPINF1, KIZ, ARMC5, PARK7, ANAPC5, CDC14B, DOCK3, MUCL3, KMT5A, PPIL6, MMP24OS, ETV7, GIP, DNAH12, LECT2, ECE2, LCORL, CEP120, NQO1, REST, TP53I13, CAPZB, CAPZA1, BBS1, NUP205, PI4KB, SDC1, STN1, EXD1, FIBIN, PLAG1, DDX27, ATF7IP, TNXB, DLST, SERPINA1, FER, STK31, KNTC1, SETD2, SLC24A1, R3HCC1, MTMR11, RORA, COLGALT2, SETD9, CSE1L, WWP2, FANCE, KCNQ1, SART1, SHBG, PSMC3IP, ATXN3, ZNF774, TACC3, PDE11A, SLCO1C1, TTC28, TBKBP1, ZNF341, F12, NUCB2, DYNLRB1, TSEN15, MLX, PREX1, LTBP2, RAB24, CPLANE1, INSR, CYTL1, PIGQ, DROSHA, METTL13, C3orf18, ZNF638, COL7A1, RBPMS, CAMK2N2, SIRAL2, PIEZO1, PSORS1C1, LRP5, FANCI, AMOTL1, TUBB3, MFSD2B, OR14J1, CLIP1, COL11A1, ANKS1A, COL27A1, L3MBTL3, ZBTB24, IHH, BAG3, PNPO, SLC17A4, AKR1C2, DENND2A, SLC17A3, EFEMP1, NPAS4, HMGA1, CFAP65, PSG1, MYO6, MYPN, STIMATE, FNTB, RETREG2, DCAF7, IL11, MMP14, STAT2, HMGXB4, QSOX2, ESR1, TMEM131L, PPP1R3E, SRPX, VGLL4, PTH1R, ABCB9, SLC12A4, GRAMD2A, FOXO3, PDIK1L, LRRC36, SCN4A, CLPS, WDHD1, PIGC, MAP3K11, PBX2, TET1, PPL, CRLF3, AMZ1, TNFSF10, PXMP4, PAPPA, SLC22A5, PHF21A, UQCC1, SNAP47, TASOR, CTU2, SMOX, PPP2R3A, USP44, BPTF, MAP3K3, GALR1, CATSPER4, ATP7A, LRRC43, SLC8A3, DIS3L2, FRYL, PDE8A, ADAMTS10, TLE3, C14orf39, PSMD2, SOCS5, PELI3, NOTCH4, GIT1, UGDH, ZNF526, DDX39B, DLG5, ZNF518A, NCOR2, ZNF142, ZAR1, TMEM150B, PLEKHG4, PCSK5, CD163L1, CPNE1, IPPK, MYH7B, MLN, POLR2A, ADAP2, GFPT2, SPEM2, UBE2Z, TPCN2, TNS4, PIP4K2B, PHF20, ORAI3, BLTP3A, NFATC4, TTLL5, DUSP1, DLC1, PLEKHA1, TBX4, RSRC1, AGRP, ZRANB3, TULP1, IL3, PROX2, CWH43, ZNF782, APPL2, ZNF839, SF3B4, GMPR2, TULP4, FNDC3B, ZNF76, SLC3A1, MEGF8, DDR1, SLC38A9, STC2, H1-3, SPCS1, DNM3, CALCOCO2, SMG7, TSC2, ADAMTS17, NPC1, CREB3L2, KIF17, MARCHF3, RIC8B, OR2J3, DNAH10, LEMD2, CCHCR1, CCDC91, H2AC7, PROCR, MEIOC, TNRC6A, SLC6A4, HHIP, PACSIN1, THADA, ZNFX1, PRKCZ, DRAM1, ABCB6, NUCLEOLIN, DOP1A, FADS2, DISP1, WHR1, PEX16, CHRNB1, SLC66A3, CYTH1, SLC25A37, ADAMTS6, CHSY1, ZNF462, CCDC78, HLA-C, TSGA10IP, BICRA, SERPINH1, SSR1, NPM1, CCDC8, VPS13C, SLBP, IP6K3, MFAP2, JAZF1, IL11RA, NTAN1, SH3GL3, HDLBP, ROR2, DIABLO, PARPBP, ARHGEF25, WWC2, LTA, TBX2, ADAMTS2, GNA12, MCL1, DAB2IP, ATAD5, MIER1, DLEU7, PCCB, INPP5E, ST7L, TOP2A, PLXND1, KPNB1, CBLC, GHSR, PTPN13, SRBD1, SUPT3H, PTCH1, SLC39A13, RILPL2, RMI1, TAF11, ASTN1, CRISPLD2, H1-6, TCP11

Column: NIHMS834200-supplement-supp_tables.xlsx-STable7-Unnamed_4
Caption: details of the discovery and validation steps are in Methods (Extended Data Figs 1-3, **Supplementary Tables 1-11**)
Genes (14): ADAMTSL3, TOX4, CNPY2, CYP26B1, MAP3K3, SCN4A, IGF1R, EFEMP1, SLC45A2, LTBP2, SMARCD2, ACAN, DEF6, PLAG1

Column: NIHMS834200-supplement-supp_tables.xlsx-STable9-Unnamed_3
Caption: details of the discovery and validation steps are in Methods (Extended Data Figs 1-3, **Supplementary Tables 1-11**)
Genes (58): UGGT1, BCL6, PSME4, PLOD2, NOSTRIN, ARRDC2, TAS1R1, KIAA1586, NRK, FHIP1A, PDE7B, KIAA1614, ABCA6, SBNO2, KLHL21, TRPM3, DTL, NTAQ1, C16orf95, SH3YL1, MAP4K5, ZHX3, LSAMP, GCDH, NPC1L1, CHD1, SLC16A2, HHAT, DAB2, POLB, SYTL2, PPP2R5E, MAST2, ADAMTS5, WDR5, SYN3, PCDHB16, SLC12A6, ANO1, MECOM, MC3R, BAZ1B, PAM, GORASP2, NALCN, ZNF568, CFAP300, RAD51B, SLC25A43, TMEM50A, CRIP3, ZBED4, SP7, KLHL28, ZNF143, ELN, CEP192, SUSD5

Column: NIHMS834200-supplement-supp_tables.xlsx-STable10-Unnamed_4
Caption: details of the discovery and validation steps are in Methods (Extended Data Figs 1-3, **Supplementary Tables 1-11**)
Genes (11): DLG5, PEMT, AR, IRF5, LECT2, DKK3, CAPN6, LCA5, ARID5B, WWOX, APC

Column: NIHMS834200-supplement-supp_tables.xlsx-STable11-Unnamed_6
Caption: details of the discovery and validation steps are in Methods (Extended Data Figs 1-3, **Supplementary Tables 1-11**)
Genes (410): PCSK1, VTA1, N4BP2, DNM3, KIZ, TLE3, PDE11A, ZNF500, TTC3, C1orf105, SLC38A9, RIC8B, KCNJ12, VGLL4, GNA12, MAST2, PDE7B, CPNE3, ZBTB20, PTH1R, NUP153, HDHD5, DMAC2, CRISPLD2, CCDC78, USP36, ADAMTS6, RBPMS, IP6K3, GDF5, NUCLEOLIN, MARCHF3, INPP5B, PEMT, L3MBTL3, ZNFX1, TNRC6A, MTMR11, DROSHA, CDK6, DOT1L, LTBP1, MCL1, IL11RA, NALCN, AKAP13, ABCA6, QSOX2, SCMH1, LECT2, TRPM7, DNMT1, TEAD1, SCN4A, DENND2A, SUSD5, ADAMTS5, ZNF652, DISP1, RTL3, GOLPH3L, SMOX, PAPPA2, EFEMP1, CABLES1, TSPAN31, RMI1, TRIM4, CREB3L2, WWC2, PIP4K2A, LRP5, SMG7, MEI1, FEN1, TRPS1, SMARCD2, TMBIM4, CNOT4, H1-1, PRKCZ, MRPL23, FOXO3, IGF2, ASTN2, PTPN13, FLI1, HMGXB4, H6PD, COG4, POLB, ADAMTS17, CEP120, CHRNB1, IRF5, ARRDC2, HHIP, GHR, AXIN2, ADAM17, NRXN3, NRK, PPIL6, SLC35E3, MAP3K3, SUPT3H, SFRP4, STARD13, ZNF638, CAMKMT, INSR, DCBLD2, ZNF839, ZNF878, FUBP3, MMP14, IGF2BP3, XPC, MATN3, COL27A1, TBKBP1, CAPZB, SOCS5, ZBTB38, UQCC6, ADAP2, IGF2BP2, DUSP1, EPS15, RORA, ANKRD52, SLC25A43, WWOX, SH3YL1, CCDC50, STC2, DPEP1, PKD1, PCGF5, ABCB6, PLA2G6, GFPT2, DDR1, ZNF568, ATP6V0D1, ADGRV1, DKK3, PEF1, BCKDHB, PI4KB, CCDC66, DAB2IP, RYBP, USP14, THUMPD1, BPTF, FBXW8, GLT8D2, FNDC3B, PRKCA, PDE5A, TFEB, TET1, TTC28, MYO9B, USP44, PARP10, SPTY2D1, SLC25A37, CCDC91, TMEM131L, DNAH12, DOP1A, DNMT3A, FRZB, LCORL, LMO1, MAPT, LTBP2, SRBD1, JAZF1, AAGAB, RMDN2, PML, TOP2A, ADAMTS10, FHIP1A, DAB2, DRAM1, GMDS, PLAG1, ETV6, ESR1, FGFR4, BAZ1B, BAG3, ID4, SLC8A3, LOXL2, PDE8A, APPL2, NHEJ1, SLC66A3, MFAP2, SERPINF1, GCKR, APC, ZBTB7B, SRPX, ZNF341, STK36, TSPAN6, SYTL2, TNS4, PCCB, SATB2, UHRF1, SUFU, NIPBL, PIGQ, TP53I13, TSGA10IP, RHOBTB3, ELP1, PKD1L3, SERPINH1, H1-3, WDR5, EIF2AK3, RREB1, SLC24A1, DIS3L2, GLI2, GHSR, SNRPC, SEC16A, LIN28A, RFLNA, COL11A1, HAPLN3, MLST8, MRPL43, GNAS, CRIP3, PPP1R3E, ADAMTS3, DLC1, CCND3, DOK7, LOXL1, CABLES2, ACBD4, AR, GRAMD2A, LCA5, AMOTL1, GALR1, CYP19A1, MECOM, GSDMC, CYTL1, ACHE, ROR2, IGF1R, HMGA2, CEP63, FEZ2, ADAMTSL3, ADGRG6, DIP2B, ACAN, GMPR2, NUDT6, KCNJ13, KIAA1586, NDUFAF1, KCNH2, LRRC36, DYM, ILF3, ELN, KIAA1614, UTS2, ZRANB3, PRIM1, CCDC8, ILRUN, PTCH1, SNAI1, IL11, SLIT3, CD163L1, NTAN1, PSMC3IP, MEGF8, FNTB, LAMC1, EMC4, TTN, CAPZA1, LSAMP, FIBIN, SLCO1C1, TULP4, TIAM2, PABPC4L, PAPPA, GRB10, SOCS2, SETD2, TET2, PCSK5, ZFAT, SUCLG2, TSEN15, CHCHD3, DLST, LAMB2, CAMK2N2, KCNJ15, MYPN, COL9A2, PTPN9, ARMC5, MIER1, RPL18, PHF21A, UBE2Z, GAB1, KLHL28, SMC1B, KCNQ1, ZNF518A, AKR1C2, ARID5B, CNBD2, BCL7A, CHSY1, KANK2, HHAT, RHOD, SERPINA1, LATS2, STN1, ANAPC4, FBN2, TMEM50A, CCNL1, PAM, RAD51B, SLC22A4, PPP2R5E, MAD1L1, RSRC1, RPN2, UGGT1, PIP4K2B, DOCK3, CTDSP2, CCDC152, MFSD2B, CBLC, DIPK1A, ALDOA, NPM1, ANAPC5, NUCB2, IPPK, GCDH, H1-6, TSPAN3, SLBP, CPN1, NCOA6, PIEZO1, ATAD5, FRYL, THADA, USP35, DLG5, PCDHB16, MAPK13, ATF7IP, FER, COL15A1, ZNF774, PIK3R1, NFATC4, BICRA, PHKB, SNAP47, NOL8, SBNO1, SLC39A8, ATP7A, TBX15, NAT14, CEP192, IHH, TAF2, PLEKHA1, PREX1, GASK1A, NSD1, TTLL5, PDIK1L, PLCD1, STAB1, MTCH2, MPHOSPH6

Column: NIHMS834200-supplement-supp_tables.xlsx-STable13-Unnamed_1
Caption: details of the discovery and validation steps are in Methods (Extended Data Figs 1-3, **Supplementary Tables 1-11**)
Genes (221): SLC43A1, SPEG, PAM, RANBP9, IL11, UFC1, PHC3, UPF2, MXD3, NUDT12, ABCA6, SETD2, HERC1, CHD1, CCDC47, GMPR2, NPAS4, GPR162, GLI3, DKK1, ACTN4, TIA1, ZNF304, PDE5A, CYP11A1, MMP14, ZNF628, ADAMTS6, TXLNA, CACNA2D2, TET1, PEX1, ANKS6, NPR3, PDE8A, GALNT5, PTH1R, TMEM43, CORO6, ANO1, CYTL1, SCMH1, CNPY2, ST3GAL6, GHSR, RAPGEF3, EIF6, MYBL1, PRMT2IP, UGGT2, PMPCA, SERPINA1, EFEMP1, TSPAN31, FLNB, CSGALNACT1, ARMH3, SLC22A5, POLB, TENT5A, FAM187B, STC2, TTN, ZBTB20, ARRDC4, N4BP1, GH1, KIAA1614, FBN2, TMEM131L, COL7A1, NOX4, TET2, NOSTRIN, DOT1L, RNF144B, OR9G4, ANKS3, MYH7B, CRISPLD2, LRRC8A, ACAN, FOXM1, MARCHF3, TNRC6A, AMOTL1, RIC8B, CIMIP2A, MATN3, FNDC3B, GPI, MYOG, MTMR11, WDR76, PHAF1, SLC38A4, TTC28, KLHL28, AR, WDR6, FIBIN, KLC1, LTBP1, BMP3, ENGASE, KCNK6, KIF7, FBXL19, DCBLD2, IL11RA, APOH, SMIM29, GAB1, UBTD2, ABCB6, ADAMTS3, THBS3, DISP1, ZNF335, G6PC1, DLG5, PRKG2, DDX19B, CDC23, CCDC3, PHKB, ARK2N, GRAMD2A, ADAMTSL3, LRP5, RNF135, COL5A2, OSGIN1, ZNF646, KLHL25, PRAM1, CCNF, CFAP263, B4GALNT3, ELN, ASH1L, HSD11B2, WNK4, DUSP1, SRSF9, UBP1, SLC8A3, FBXL12, SLC38A2, ASB3, ANGPTL4, SNED1, LTBP4, SAMD4A, SLC12A7, OGDHL, ANAPC5, FLII, UTP4, COMP, PPP1R9A, PTCH1, ITIH4, TSNAXIP1, CERS2, CRISPLD1, TNXB, ENPP2, MPP2, TUT7, CLIP1, EXOC3L1, E2F7, SSC5D, BCAM, SLC35E3, SCUBE3, ZFAT, CD248, ITGB7, GRM4, SENP6, ARMC5, PEX16, SHARPIN, ERGIC3, NFIC, LECT2, LAMB2, ZNF19, PARD6A, ELL, ZDHHC1, ADAMTS17, MCL1, TARS2, IHH, CSAD, APOLD1, GLT8D2, PDE11A, SREK1IP1, ABCC1, SMG7, HIGD1B, MAPKAPK2, WRN, LMF1, LLGL1, HOXD12, PRKAG1, TMEM150B, CCND3, POR, MC3R, TXNDC5, LCAT, EPS15, PTPN13, MGA, BNC2

Column: NIHMS834200-supplement-supp_tables.xlsx-STable14-Unnamed_1
Caption: details of the discovery and validation steps are in Methods (Extended Data Figs 1-3, **Supplementary Tables 1-11**)
Genes (239): SRSF9, SENP6, WDR6, PDE5A, PDE11A, UBTD2, GLI3, ARRDC4, OR9G4, SNED1, SLC43A1, RAPGEF3, CPLANE1, KIF7, ASB3, CBLC, N4BP1, FOXM1, SLC25A40, ARMH3, VARS2, FBN2, COMP, PDIA2, PRSS38, POLB, IL11RA, PTPN13, HSD11B2, TET1, MCL1, SMIM29, SLC22A5, TMEM131L, IMPG1, TXNDC5, NOSTRIN, SSC5D, ZNF646, EIF6, ANGPTL4, MPP2, ELN, CYTL1, CLPS, IHH, GALR1, CYP1A1, TUT7, ST3GAL6, DLK1, PRAM1, DCBLD2, DLG5, ACTN4, ABCC1, PCK2, TIAM2, FLII, ITIH4, EPS15, MARCHF3, LRRC8A, MC3R, PEX16, BCAM, CD248, UTP4, ZNF324, LTBP4, ANKS3, ENPP2, LAMB2, SPEG, WDR76, TNXB, MYOG, KCTD19, CDC23, PAM, DKK1, NKAPL, KLC1, PARD6A, ARMC5, SETD2, ARK2N, STC2, LECT2, ADAMTSL3, MXD3, TENT5A, CSAD, ADAMTS3, FLNB, PRMT2IP, SHARPIN, FIBIN, SCMH1, EFEMP1, NPR3, ERGIC3, LRRC36, TBX2, B4GALNT3, CACNA2D2, KIAA1614, PTH1R, ABCA6, KLHL25, HIGD1B, ATP6V0A2, AMOTL1, TNRC6A, UFC1, SPTLC1, CERS2, GRM4, AR, ADAMTS10, RIC8B, ABCB6, MATN3, LCAT, BMP3, SAMD4A, GLT8D2, SPSB3, PHC3, TTC28, ZDHHC1, MYH7B, NUDT12, ASH1L, TMEM150B, CCND3, RRS1, NOX4, SLC8A3, UBP1, THBS3, LRP5, E2F7, TBX15, ITGB7, BNC2, DUSP1, USP31, FBXL19, FNDC3B, NPAS4, HERC1, SLC38A2, TGFB3, APOH, APOLD1, ZNF335, ANO1, RANBP9, TXLNA, G6PC1, TARS2, DCAF16, FAM187B, CYP11A1, ENGASE, ZNF628, PCDHB14, GPR162, ZFAT, KLHL28, DDX19B, LTBP1, CSGALNACT1, SMG7, TIA1, MMP14, CFAP263, PRKAG1, ZFPL1, UGGT2, GAB1, ACHE, NFIC, CCDC3, PHKB, CRISPLD2, RNF144B, TTN, SCUBE3, PDE8A, ADAMTS6, UPF2, PRKG2, PHAF1, ZNF19, DISP1, MGA, WNK4, COL5A2, GYS1, POR, CRISPLD1, MAPKAPK2, CYP19A1, CARD9, TSPAN31, PEX1, GPI, ACAN, ANAPC5, PMPCA, CORO6, ZNF304, RETREG2, GRAMD2A, TSNAXIP1, OSGIN1, ZNF423, CCDC47, IL11, GMPR2, CHD1, SLC12A7, C19orf44, FBXL12, CLIP1, MTMR11, SERPINA1, FANCE, QPCT, PPP1R9A, SREK1IP1, RNF135, SNX15, SLC35E3, SLC38A4, NSD1, COL7A1

Column: NIHMS834200-supplement-supp_tables.xlsx-STable15-Unnamed_2
Caption: details of the discovery and validation steps are in Methods (Extended Data Figs 1-3, **Supplementary Tables 1-11**)
Genes (30): METTL3, FAM114A2, CNPY2, TRIO, TMEM39B, OR52L1, GH1, CEACAM7, LIPE, IL33, TFRC, GNGT2, ADH4, EML4, DORIP1, RECQL5, E2F7, ADAMTS17, BFAR, EMILIN1, PNPLA3, ADAMTSL3, PARP8, PRSS55, NFS1, SPACA1, XYLT1, ELL, DHX16, MUC4

Column: NIHMS834200-supplement-supp_tables.xlsx-STable16-Supplementary_Table_16_Stepwise_conditional_results_for_the_gene-based_findings; NIHMS834200-supplement-supp_tables.xlsx-STable17-Supplementary_Table_17_Biological_information_about_the_10_height_genes_identified_by_gene-based_association_testing; NIHMS834200-supplement-supp_tables.xlsx-STable18-Unnamed_3; nihms834200.nxml--Gene
Caption: details of the discovery and validation steps are in Methods (Extended Data Figs 1-3, **Supplementary Tables 1-11**)
Genes (10): CSAD, G6PC1, CCDC3, FLNB, OSGIN1, SNED1, CRISPLD1, B4GALNT3, UGGT2, NOX4

Column: NIHMS834200-supplement-supp_tables.xlsx-STable22-Supplementary_Table_22_GWAS_PASCAL_results_for_height
Caption: details of the discovery and validation steps are in Methods (Extended Data Figs 1-3, **Supplementary Tables 1-11**)
Genes (596): TMED10, CENPU, RASGRF2, HEATR1, MED23, PCBP2, CENPN, HNRNPUL1, WDR45, POLD3, NUP58, SET, PSMD10, H3C4, HMG20B, DCAF13, CENPK, POLR2G, GTPBP4, KIF2C, NUP42, WDR43, CENPL, HNRNPA3, GTF2F2, RET, AURKA, NCBP1, BIRC5, POLR2E, PHF20, ESF1, SDAD1, LUC7L, BRCA1, ALYREF, AGO1, DDX23, NUDT21, TAF6, NASP, TOP2A, CDC45, ILF3, KIF2A, PBRM1, H1-10, FBL, HTR4, SRPK1, PRPF8, BGN, PABPN1, SAR1B, CPSF6, CIRSR, CDY1B, DNAJC8, NOL10, KAT2B, CHD2, TXNL4A, RBBP4, TGFB2, TBP, VPS25, SUV39H2, KRI1, FLT3, TIPRL, H2AX, ERCC4, H2AC11, H2BC11, CCAR1, CDC5L, NUMA1, SNU13, MAD2L1, EXOSC10, CTDP1, POLR2D, HNRNPR, LUC7L3, CSNK2A2, CLP1, COPG1, GNL3, PTEN, USP11, CCNB2, SUPT5H, H3C15, WNT16, PRPF40A, LSM2, DDX46, RIOK2, NRAS, SSRP1, RAD51B, MORF4L1, ZNF24, SNRPB, DDX31, SUGP1, SMARCA2, SMYD3, DPM1, SNRNP200, CDK14, SF3B5, RECQL, VDAC3, DIMT1, PPP2CB, RPAP3, PRPF4, KDM1A, RPL5, SEH1L, SGO2, CENPT, TRIM37, RPS3, SKIC2, SNRPD1, CPSF2, TOP2B, KNL1, RPS7, SPC25, MDFI, EIF2B2, RPL30, PITX1, INCENP, CD2BP2, CPSF3, H2BC18, EXOSC3, CENPP, SMC1A, SF3A3, NVL, PHF5A, NUP85, KPNB1, XRCC3, NMD3, HNRNPA1, RPL4, RBMX, MED31, SRRM1, UBE2A, BET1, NSL1, SETD7, MAG, EP400, KIF18A, NFX1, ARID5B, TUBB, POLR2I, HNRNPA2B1, FEN1, RPS8, LEO1, HNRNPH2, PTMA, SRSF9, H2AZ2, POLR2B, ASF1B, DDB2, ACD, MCM2, NME1-NME2, H3C14, TLN1, NPM1, TLE5, TOP1, PWP1, KHK, GNL1, MIS12, GSE1, H1-5, CTBP2, CHAF1B, CIITA, SRSF2, DMAP1, PPIG, SNRPD2, ZNF326, UTP15, EXOSC5, CENPO, CENPC, PARP1, TBL1X, ARFGAP2, SNRPA1, AARS1, GINS4, ARF1, H3-3A, SCAF4, FCF1, RPAP2, VTA1, EBNA1BP2, GID4, ARFGAP1, XAB2, TOMM40, SMARCC2, AURKB, SFPQ, RBM28, ENAM, YBX1, RFC1, AHCTF1, RHOC, TDP1, MLLT1, IPO9, MEAF6, ELP2, H2BC26, MSH6, TBL3, CDC20, TOM1, MAPRE1, SF3A1, RRP9, STX10, KAT5, TGFB1, RNPS1, CCNA1, CKS2, H2BC21, SF3B6, NAT10, HDAC8, MCM4, H2AC13, FGF7, PAK2, HSPA8, PNO1, RFC3, ACTR8, DKC1, PRPF31, TOX3, TBL1XR1, YEATS4, HNRNPL, NOG, CSTF1, SF3B1, SF3B3, SMARCD3, EIF4G1, CBX5, CDC14A, UBE2N, EEF1A1, NXF1, CENPH, INO80, POLA1, H2AZ1, ACTG1, PMF1, CREB1, PRPF6, WWOX, ARF6, SMAD7, RCC2, RUVBL2, CHERP, MRPL11, PCF11, EFTUD2, IMP3, H4C8, DDX18, H1-4, MRGBP, PLK1, MED11, TCOF1, XYLB, ZWINT, RAD21, H2AC21, PPP4R3A, UPF3B, TOX, VPS72, H3C13, THUMPD1, NUP98, MRPS5, TAF6L, TENT4B, U2AF1, CBX8, RAD52, HIRA, MCM6, TRRAP, ATAD2, SRCAP, GAR1, NUP133, DDX5, GATAD2B, NID2, COL2A1, CHEK2, CEBPZ, DHX38, SMC4, TGFBI, H4C11, UTP4, FN1, DDX10, COPE, HNRNPD, CHD9, GTF2F1, MED17, POT1, STX12, CHTF18, MAGEB2, POLE2, FSHR, POLR2A, CWC22, SPC24, BRD3, CNOT8, CSNK2A1, SNRPD3, WDR5, DSN1, H4C3, PAPOLA, POLR1B, DDX3Y, XRCC6, NELFE, CSTF3, RFX2, RBM5, SNRPF, SREBF2, CDKN1C, BUB3, CHAMP1, DDX3X, DEK, CCDC91, IGFBP7, EMG1, HNRNPF, SRSF4, BYSL, GPR88, PPP1CC, TAF1, RPL11, H2BC12, RAD50, NCBP2, RAN, SF3A2, SNRPB2, PRMT5, COPRS, ATXN7, SKA1, XRN1, SREK1, NOP9, HGS, TSR1, POLE3, RANBP2, UTP11, SNRPA, H4C16, PAFAH1B1, HAT1, NUF2, BTAF1, ING4, RRP1B, PSME1, POLR3A, WBP4, MED16, MCM5, PDCD11, BCR, ARCN1, MYL11, SRP9, MAGOH, NR1I2, HNRNPM, NGDN, CDC40, TIA1, NUP37, NAP1L4, H3C12, SMARCA5, CENPV, POLR3C, SUPT16H, SRSF6, KIF2B, OAT, ZMYM3, U2AF2, SF3B2, EIF2B4, CPSF1, ATG9A, USP5, INO80E, RSBN1, NDC80, SNRPG, MED26, KLF9, UPF3A, LSM4, DDX24, TUT1, NUP160, WDR3, CBX2, HNRNPC, CDKN1A, RPS13, HUWE1, SMARCB1, H2BC5, YWHAE, RPS3A, NOP56, GEMIN4, RUNX1T1, CRMP1, GINS1, KLF1, SEC24C, ELAVL1, BMPR1A, RPA1, MED13L, CDC6, GFI1B, THOC2, PBK, PCBP1, RPL3, IMP4, H3-3B, DHX9, TGFB3, POLR2L, HDAC6, SNRNP40, SGO1, DHX15, HDAC2, HNRNPA0, CENPQ, RCC1, CBX3, HNRNPU, SUFU, KANSL3, VDR, UTP3, TIMELESS, HIF1A, MAP1S, CENPA, H1-2, GADD45A, SRSF7, CNBP, SRSF5, PTTG1, MLH1, SACM1L, PHC2, GNL2, WDR36, FBLN1, PFDN4, BUD23, KAT2A, TERF2IP, THAP11, RAD23A, H2AC7, MED13, CHAF1A, UBAP2L, ERCC6L, CPSF7, EXOSC9, POLR2K, MED7, DXO, CHAC2, HSPG2, HNRNPH1, CDC7, LHCGR, NUP107, TEX10, ZNF207, ACTL6A, CDY1, UBE2D2, TFIP11, ABL1, MPHOSPH10, POLH, PUM3, PTBP1, NOP58, DIS3, SRSF1, SRSF3, SRSF11, MRPL2, REV1, NUCLEOLIN, PTPN7, NONO, PRIM1, MDN1, TAF5L, RPS27A, PRRC1, SNRPE, TOP3A, ILF2, TARDBP, SNRNP70, IPO4, RFC2, TERF2, SMARCA4, IST1, H2BC13, NOL8, PDK4, CLASP2, CENPS, MED20, DNM1L, POLR3B, POLE, KRR1, CSTF2, FUS, POLR2F, SF3B4, HNRNPK, MEGF10, CENPI, LYAR, RCOR1, VAPA, BRD2

Column: NIHMS834200-supplement-supp_tables.xlsx-STable23-Unnamed_3
Caption: details of the discovery and validation steps are in Methods (Extended Data Figs 1-3, **Supplementary Tables 1-11**)
Genes (408): IL11RA, DENND2A, ZFAT, DDR1, PAPPA, TEAD1, TSEN15, ADAMTS10, NTAN1, ATF7IP, MTMR11, SERPINH1, SOCS5, SCN4A, HMGA2, MAP3K3, SMC1B, SUFU, TFEB, SATB2, SLC24A1, PHF21A, PCCB, LCA5, UQCC6, TRIM4, IPPK, PML, CCND3, CNOT4, FLI1, APPL2, PTPN13, PAPPA2, STK36, AAGAB, GHSR, SLC38A9, GSDMC, ADGRG6, CCDC91, DKK3, CEP192, TTC3, PDIK1L, IGF1R, SNAI1, WWC2, MMP14, ESR1, PARP10, WWOX, GAB1, RREB1, H1-6, PEF1, PTH1R, PPP2R5E, PKD1, FGFR4, SNAP47, PIGQ, PPP1R3E, CREB3L2, FEN1, MRPL43, PTPN9, ZNF500, PPIL6, LMO1, N4BP2, TMEM131L, EIF2AK3, L3MBTL3, SETD2, IGF2BP2, SMG7, ADAMTS3, GMDS, SLC25A37, RHOD, ACHE, MLST8, TNRC6A, DAB2IP, NHEJ1, ZBTB20, PREX1, PI4KB, CHSY1, FER, NALCN, SYTL2, ADAP2, TBX15, FBXW8, PTCH1, KCNJ12, NRK, CRIP3, DIP2B, COL27A1, UGGT1, SLC8A3, PIEZO1, ACBD4, ZNF638, SLC22A4, CCDC66, DNM3, MAD1L1, PLA2G6, DRAM1, GNA12, TNS4, DOCK3, ADAMTS17, PKD1L3, LTBP1, XPC, DPEP1, LIN28A, CDK6, ARID5B, SPTY2D1, TP53I13, CD163L1, COG4, ROR2, RPL18, LTBP2, GALR1, CAMKMT, MPHOSPH6, ID4, HAPLN3, USP14, CCDC50, MYO9B, GOLPH3L, HDHD5, LECT2, CABLES2, C1orf105, LATS2, SCMH1, COL11A1, SUSD5, CAMK2N2, UHRF1, CAPZB, SLC25A43, ZRANB3, MCL1, GASK1A, ATAD5, GMPR2, TTC28, PSMC3IP, ABCA6, RPN2, MEGF8, CCDC152, SLC12A6, MRPL23, PABPC4L, MFSD2B, RYBP, RSRC1, GCDH, LOXL2, DNAH12, BAG3, PDE5A, NUDT6, DISP1, KIZ, TIAM2, BAZ1B, CEP120, COL9A2, ZBTB7B, SUPT3H, TET2, NFATC4, ADAMTS6, DAB2, DYM, EPS15, PLAG1, GCKR, SLC66A3, SBNO1, USP44, TTLL5, DOP1A, EFEMP1, NCOA6, AKR1C2, VGLL4, SMOX, ETV6, TSPAN3, NDUFAF1, IP6K3, STAB1, SRPX, CPNE3, LCORL, DLST, SRBD1, PCDHB16, ACAN, SLC35E3, ZNF839, PCSK1, LRP5, DLC1, ATP6V0D1, KCNH2, HMGXB4, TAF2, BPTF, FOXO3, ARMC5, KCNQ1, PCGF5, CCNL1, CYP19A1, MAPK13, KANK2, BCL7A, PIP4K2B, TET1, PDE8A, CAPZA1, RFLNA, GHR, ALDOA, KLHL28, NRXN3, HHAT, KCNJ15, BICRA, DIPK1A, LAMC1, ZNFX1, GRB10, GNAS, GRAMD2A, FNTB, RAD51B, TLE3, SH3YL1, LSAMP, PCSK5, ASTN2, DIS3L2, MECOM, LOXL1, SOCS2, MAST2, KIAA1586, AXIN2, NOL8, IHH, TRPM7, TBKBP1, IGF2, CABLES1, CNBD2, PIK3R1, IRF5, APC, NIPBL, GDF5, MTCH2, SNRPC, ZNF568, DNMT1, PDE7B, NUCLEOLIN, TULP4, CCDC78, VTA1, PHKB, ZNF774, PRIM1, FIBIN, PLEKHA1, ELP1, CBLC, MARCHF3, FRZB, FRYL, MYPN, DNMT3A, USP36, CRISPLD2, ANKRD52, TRPS1, NUP153, CHRNB1, COL15A1, ARRDC2, FNDC3B, ADAMTS5, IL11, CPN1, ELN, PEMT, INSR, NSD1, UBE2Z, H6PD, NPM1, LRRC36, RTL3, FUBP3, FHIP1A, DUSP1, ZBTB38, ZNF518A, CEP63, HHIP, RHOBTB3, PRKCA, RBPMS, TOP2A, PRKCZ, AKAP13, GFPT2, KCNJ13, AMOTL1, ANAPC4, CYTL1, SMARCD2, ZNF341, TMEM50A, THADA, RIC8B, SERPINF1, ANAPC5, POLB, ABCB6, ILF3, MIER1, DMAC2, GLI2, H1-1, H1-3, PDE11A, STN1, TMBIM4, STARD13, SFRP4, RORA, AR, SLCO1C1, IGF2BP3, SEC16A, NUCB2, UTS2, WDR5, ADGRV1, BCKDHB, CHCHD3, SLC39A8, QSOX2, ADAMTSL3, USP35, CCDC8, PIP4K2A, SERPINA1, DOT1L, DROSHA, ATP7A, STC2, THUMPD1, TSGA10IP, RMDN2, NAT14, DLG5, INPP5B, ZNF878, MFAP2, ILRUN, TSPAN31, CTDSP2, ADAM17, KIAA1614, FEZ2, ZNF652, FBN2, TSPAN6, PAM, DCBLD2, DOK7, LAMB2, SLBP, PLCD1, JAZF1, GLT8D2, SUCLG2, SLIT3, MAPT, RMI1, MEI1

Column: NIHMS834200-supplement-supp_tables.xlsx-STable24-Unnamed_1
Caption: details of the discovery and validation steps are in Methods (Extended Data Figs 1-3, **Supplementary Tables 1-11**)
Genes (84): NOL8, CBLC, TIAM2, TBX15, FBN2, PAM, CD163L1, SMG7, MARCHF3, ANAPC5, LAMB2, IHH, MMP14, SNRPC, ADAMTS6, LRRC36, PTPN13, SERPINA1, PHKB, TRIM4, HAPLN3, DISP1, TSPAN31, DCBLD2, ACHE, ZBTB7B, ZNF628, ARMC5, GLT8D2, EMC4, GAB1, DIS3L2, TSGA10IP, CNOT4, KLHL28, TTN, DLG5, ZNF500, NSD1, XPC, CYTL1, PTH1R, IL11, CCND3, HSD11B2, FIBIN, NPR3, TMEM131L, EPS15, TNRC6A, SLC35E3, DDR1, NHEJ1, AMOTL1, ABCB6, IL11RA, GRAMD2A, LECT2, KIAA1614, MEI1, DUSP1, STC2, PABPC4L, CRISPLD2, SLC8A3, IQCC, GMPR2, PDE5A, GALR1, ACAN, ZNF518A, PIEZO1, MCL1, TTC28, ZFAT, SETD2, MATN3, SCMH1, WDR76, ELN, MTMR11, POLB, RTL1, ADAMTS3

Column: nihms834200.nxml--Unnamed_3
Caption: significant after conditioning on genotypes at nearby common height-associated variants present on the ExomeChip (**Table 1**)  Ten height genes implicated by gene-based testing. These genes meet our three criteria for statistical significance: (1) gene-based P<5×10-7, (2) the gene does not include variants with P<2×10-7, and (3) the gene-based P-value is at least two orders of magnitude smaller than the P-value for the most significant variant within the gene. For each gene, we provide P-values for the four different gene-based tests applied. P-values in bold are the most significant results for a given geneSKAT-broadOSGIN1CRISPLD1CSADSNED1G6PCNOX4UGGT2FLNBB4GALNT3CCDC3
Genes (50): ZNF500, CBLC, TTC28, LAMB2, ZNF518A, MARCHF3, NHEJ1, XPC, SLC35E3, DLG5, PAM, KIAA1614, DIS3L2, LECT2, MMP14, ZBTB7B, SLC8A3, GRAMD2A, TBX15, CD163L1, SNRPC, NSD1, GAB1, RTL1, MATN3, IL11, TTN, EMC4, LRRC36, ABCA6, NOL8, EPS15, SETD2, TNRC6A, POLB, ACHE, TMEM131L, PTPN13, CYTL1, DUSP1, GMPR2, GLT8D2, TRIM4, CNOT4, DCBLD2, KLHL28, ZNF628, PABPC4L, CCND3, SERPINA1
